Gene lists read by software from the paper's tables and supplementary files (Rummagene). Names were converted to human gene symbols, whatever the organism studied; row order is not kept.

Genes (11): TICAM1 CALCA IL6 CCL5 CCL17 CCL1 IL18 CCL2 TNF VEGFA TLR3
Column: 41467_2021_26717_MOESM13_ESM.xlsx-Fig_S12-Unnamed_0

Genes (2498): CCM2 PSMA7 KDM5C DYNC1LI1 MRPL28 HACD2 MRPL39 PHF19 COQ6 TMEM120A GTF3C1 SMUG1 MRPL14 GRPEL2 JADE3 RNF24 APRT SSH1 UBAC1 XYLT2 CDCA5 EPB41 AMIGO2 USP14 TMEM17 FKBP11 NMNAT2 DUSP14 CALD1 SLC25A4 VCP MMS22L GET1 FAM162A PIM3 TRAP1 OSBPL1A IMPA2 TLCD4 KCTD6 SNRNP48 VPS25 MDFIC RCAN3 MAD2L2 MPHOSPH9 ANXA5 UNC13B CFAP97 SLC7A1 ARL4C GMCL1 ZPR1 FSBP NF1 EDRF1 ALG10 KIF23 DNM1L VAPA COL9A3 MTMR4 ZBTB25 YME1L1 SLC7A8 CIAO2B PIK3C2G PDP1 KIF22 SPRR1B NDUFA8 DRAP1 CSK MPHOSPH6 SEC61B CWC27 YWHAZ EEF1E1 RPS6KB2 GTF3C3 RHOA LSM3 SLC6A2 OGDH SCARB2 ME1 TBC1D8B ROR2 ZNF114 FLI1 FBXO5 GSTP1 ATP5MK ZCRB1 FXR2 EFS SLC12A8 GDAP1 CCDC15 GBF1 TNC SLC20A2 SF3B5 DNAJB4 COX7B DGUOK TCF19 NABP2 FRMD5 CIC DHTKD1 MX2 ADRB2 SLC25A3 ECE1 CGN PCDH7 AKNA MOSPD2 B4GALNT1 PRDM4 UGT1A6 ARL6IP5 TRIM16 MMRN2 DPP3 UGT1A8 WDR41 BCL2L13 EAF1 CCDC43 NDUFB5 ZFAND2B IER3 NCOA7 LMNB2 KIF4A AURKB FHIP1A ISY1 NCS1 LACC1 HS6ST2 DLX1 ORC3 EOGT DUS2 TRPS1 MRPS24 RNGTT PKMYT1 SNRNP25 LOX TUBG1 MAP3K20 RPS4Y1 RAET1L FH CUEDC2 NTAN1 SLC19A2 CHAF1B TRIQK CD55 OSGIN1 ETFA URGCP MRPL43 AMPD2 TBC1D19 EIF2B5 NAMPT PSMD8 GLE1 MRPL17 PSMD6 SELENOI UFD1 SPRYD7 GPR39 TSC22D2 PTGR3 IL1RN STOML2 PKM SAE1 RTEL1 AFG3L2 IPMK COG4 ERRFI1 SLC39A7 KIAA0586 CSPG4 C12orf75 PEBP1 CARD10 FDPS POLR2F EGLN3 KDM4A PHB1 NDUFS2 RRAGC POLR2E LGALSL DARS2 RUVBL2 CIDEB ANLN GGCT EIF2B3 SNX10 MACF1 SLC25A20 FNBP1L CASC3 IPO4 TAF5 PTGR1 LAMA3 PID1 PSMC6 PIMREG COQ2 MSRA MRPL35 TTK EEF1AKMT2 ATP5MF-PTCD1 ACAT2 PRORP MRPL13 ASNS GFPT2 KATNAL1 ADNP SSH2 COX6B1 MOCS2 LSS IL36RN TUBA1C CAVIN1 FSD1 PRR5L MRPS9 CDH13 WBP11 RRM1 BASP1 FRMD4A NDUFS6 RTN4IP1 TDRD7 H2AZ1 TMEM143 MYDGF MRPS28 DDHD2 COX15 COBLL1 MBNL2 PTGES3L-AARSD1 FDFT1 TMEM263 RPN2 DCAF11 DYNC1H1 C19orf53 HIF1A CDC25C MMP16 MED14 AP3S1 BBIP1 CCNF NPM1 QPCTL VDR SNTB2 TROAP PSMC3IP ARMCX5 ATP1A1 RUMY3 CELSR1 LONP2 MEGF9 FAM216A BTBD1 GTF3C5 NKRF NDUFAF1 FLNA HSF2 FBXO33 TMA7 SIRT2 PDIA6 LYRM1 CNEP1R1 HDGFL3 SLC6A6 SCOC AKAP6 ZBTB17 HROB GALNT5 AP1M1 SF3B3 VBP1 COL18A1 ACYP1 G6PD CHST11 HMGB3 LRRC58 TUT1 OGFRL1 CRYZ DUS1L MDC1 PRDX4 GET3 OGA ID2 POC1A HSPA9 TRAPPC13 MIS18A VARS1 KPNA4 EPB41L2 EGFR EPPK1 RPS27L S1PR3 C2CD2L PPA2 IBTK SPAG1 RBM10 ITGB8 SNAPC1 EFEMP1 FCHO1 CENPA SCHIP1 TRUB1 HOXD10 TMEM214 VTI1B MDH1 RAB7B PLEKHH1 ZNF138 TYRO3 APEX2 UBE2T TDRKH PRR16 FLT1 PTCD2 PELO ATP2A2 POMT2 NDUFV2 ELOVL1 SEMA3C GANAB COL4A2 PIEZO1 CCDC22 HIPK2 FN1 CACYBP PPP1CA CCDC124 CCND3 THOP1 ATP2B1 CDK7 SF3B6 B4GALT2 HMGCS1 RAB10 HSD17B7 CCDC77 TXNDC15 PEPD IL22RA1 SERPINA1 MALT1 ARSK GTF2H5 IAH1 RBSN IL1A DSG3 MED27 SMARCB1 DNAJC6 PDHB CABYR CARD8 SQLE BOC SYNJ2BP-COX16 MMP2 NELFCD DISP2 TC2N CCSAP THBS2 TYMS NR2F2 B4GALT4 PHLDA1 PPT1 TNIK DMD TWSG1 HNRNPD PSMB1 RAB8A SLX4 SNRPC SLC25A1 ZNF436 P4HB FDXR GPX1 APOO ITPA TMEFF1 PPIB RFC4 PIF1 LAMA2 EEF1A2 SNAI1 ATP6V1A PCSK6 RTCA COX8A STUB1 DIP2B CSNK1A1 DUSP10 PSMB7 HNRNPC RAB30 YWHAE HLTF SCARB1 CCNG1 SRPX SGCB INCENP PALLD MELK TOMM6 CDCA3 FEM1C SDHB KIF20A RRM2 TTF2 TUBB2A ATP5PF CDKN3 RAD54L CFL2 INTS6 MPC2 OAT PPIF IGSF9 NDUFB8 MND1 HDHD2 CYCS CDC42BPA ZFP64 COASY NDUFAF7 EPN3 PTBP3 ADAMTS15 CKAP2L SEC23B PPA1 ETFB PRRC2A UGT1A10 KIFAP3 CRYBG2 GPN3 NUAK1 ACADVL USP4 DONSON UBR4 MRPL2 GTF2H4 PVR SULF2 CCNC UQCRH OLR1 UBR2 COTL1 ANGPTL2 PSMB3 ANO1 LAMTOR5 PLCXD2 KYAT3 HACD1 ZMIZ1 PBX2 APIP SOD1 COA6 GPAT3 GLB1 PAPPA PLD6 STARD9 SLC1A4 ESD SNCA AKR1B10 POLG2 SNRPE TGDS LYPD3 AAAS CIAO1 SC5D TBCD MRPL9 KIF14 CNOT7 SKA2 SKIC2 CCDC9 ARCN1 TCP11L1 KLHL13 LRP12 HSPA13 MIB1 NDUFA10 RHOD PDK4 HDHD5 HEXB CERT1 G6PC3 LMAN2 TMEM97 OAZ2 NCEH1 KNL1 LAMC1 CLMP ANKRD18B PSMD13 ELP1 RMDN1 TXNRD1 SH3RF2 PPP2R2C NDUFS8 HNRNPR MRPL37 H2AC6 SACK1G AKTIP SYNM LIAS EDC3 FAIM PPP1CC ZNF697 ARL3 PRSS3 DDX60 TIMM23 POLH EVC TBC1D5 CLPP BLMH EMB CPNE1 SKA1 IGSF3 QDPR SSBP1 RECK CHCHD10 CNOT6L C18orf54 PAK6 DNAJB5 RRN3 ABCC1 RINT1 DESI1 HMGA2 CPSF3 SPAG7 C22orf39 MYO10 HIVEP3 FAM174A FADS3 ALDH2 ACSL1 RAPH1 CARNMT1 PNMA1 CIAO2A NDUFB9 NDUFA13 NBPF9 PLGRKT UCK2 MPP3 UQCRC2 PTPRM COX16 MAN1B1 ACACB NXPE3 DDT TUBA4A INTS2 ABCF3 DIP2C ATP5F1A CPT2 NR3C1 RIPOR1 KGD4 CHST15 NDUFA5 NDUFV1 ELOVL6 PTDSS1 KLF12 GOLGA2 DEMA1 HSD17B10 IER3IP1 CCDC51 MRPS5 DDX54 LARS1 WNK1 CISD1 SNTA1 AARS1 IRAK1 TRPV4 DDX59 FAP PSMB2 HPS3 ARL5B ANXA2 HPF1 CDA NRBP1 ETFDH ABCE1 MRPL21 FMC1-LUC7L2 PSMA3 PNPLA6 CTNNAL1 ZNF280C TGFBR3 HADHA CDK6 SMC4 UBE2O ARID3B AHCYL1 C4orf46 AREG EPG5 KSR1 CYP1A1 TIFA KIRREL1 TESMIN DENND1A CSGALNACT2 BLTP3B SLC1A3 HSP90AA1 HIP1 DUSP4 ACAT1 SHCBP1 EIF3I RETSAT IFNLR1 CASP14 GLB1L2 ULBP2 AJM1 POLR3G FBLN5 PI4K2B PSMD2 C5orf34 PCDHAC2 EIF5A2 SNAI2 CPSF2 PNPLA8 TRIM59 NDUFA12 POLR2G CNTN1 HMOX1 MIDEAS KBTBD6 MMS19 SIM1 TM4SF19 FASN NT5DC3 JMJD6 OSBPL8 CALM3 OSBPL10 PANK3 PSMD1 MALSU1 IFI44L PPP1R15B ALDH18A1 PDCD5 PANX2 APEH ESPL1 SETBP1 ZBTB41 ATG3 TCOF1 CTHRC1 ROMO1 MATCAP2 SCLT1 SRSF4 TMEM106C FN3KRP ACTR1A SNRNP70 CTSV RUMY2 PIGS GFOD1 ENSA HERPUD1 COX5B HK1 FOXRED1 CCT3 CFAP20DC COMMD10 ADAMTS1 PPP2R3C MTBP TSLIG3B TRMT112 CHCHD6 MN1 SRXN1 RTN4 ID3 NT5E STRN3 WDR54 HMBS NDUFB1 NPM3 HSPE1 MID1 EGLN2 POLR2L PLEKHH3 POLR2J EIF5A ATG4D PLPP4 TBC1D10A PIP4P2 YWHAQ LDHB EMG1 RALA EXOC8 ATP5MF ZFYVE26 ITGB7 ARL4A COQ8B YARS1 SLC25A15 PC THSD1 ANKRD22 TPX2 NAXE FAM161B HS3ST2 CFAP251 UBA1 BANF1 KRT6A NOCT KLF2 PFDN4 EEF2K SYAP1 SMAP2 MRPL22 PIGX NAA20 CCT7 TRAPPC1 SULF1 MYO1B RCC1L RAC3 HDDC2 DIAPH3 NDUFA3 KPTN CNTROB FBXO45 EIPR1 PPTC7 XPO6 TRMT11 TCTN2 DCTN3 VDAC1 SLC46A1 RPA3 PABIR3 GXYLT2 GPHN EBP HARS2 PKP3 DCAF16 PPP1CB NOC2L PIP5K1A LOXL2 DPP9 POLG STAMBP CALB2 PDZD8 TRIM37 NDUFB6 PINK1 PAG1 GM2A TOMM70 MRPL44 CALU PPP1R26 LRR1 PHPT1 SLC27A4 SYNE3 SELENOO ERH PFDN6 PRDX6 LYSMD1 PABPC4L DENR FECH HLA-DOB MAP4 NAV3 COX6A1 PDK3 TRMT1L SKP1 RNF14 HSPB8 STARD5 PSMD4 CDK5R1 PCNX4 CD70 CENPI TMEM14A GAS2L1 PRTFDC1 AHSA1 ETV5 TSC22D1 GOLM1 TUBB ALDH3A1 PPP6R1 TOMM40 TOR2A VSNL1 NEFL TAF9B SYNE1 NIPSNAP3A FASTKD4 ULK2 TM4SF1 FKBP1A SRSF9 RAB27A CLTC TTLL12 GALNT10 C9orf72 RFX1 DAPP1 DCAKD THBS1 BUB1B-PAK6 TIMP2 PLEKHM2 CCL2 DLST PDCD1LG2 INTS10 CCDC50 METTL21A TIMP4 CLCN6 TTC27 SH2B3 ICAM3 NUF2 MRPL12 IGFLR1 MTOR PRPF8 PER1 DCLRE1B SUGT1 SPINK5 FGF1 HNRNPH3 SHB EFTUD2 SHMT2 GALNT18 AMZ2 NEU1 LRRC61 CLPX LAMA4 RFC2 KREMEN2 KCNK2 SLC25A19 TIMM17A TKT TRDMT1 CYP51A1 TBCA PRPSAP2 NHP2 UTY MRPL18 GAS2L3 FASTK CHD1L TOMM22 MRPS18B HEY1 GYS1 LRRC7 NIPAL3 IMPDH1 BIRC5 ARL2 ATAD2B SLF2 ENDOG MRPL19 ANAPC1 HPRT1 RAD51AP1 INSIG1 PDZD2 SASS6 DNAJC13 KLHL7 METTL26 SERPINB5 TMEM64 ZC2HC1A CHST3 LAMP3 CDH11 ROM1 TUBA1A FBN2 PPP2R2B TMEM52B AHNAK2 L2HGDH HOXA9 NDUFS3 THUMPD3 TXNRD3 NFAT5 HMMR KIAA1586 HYPK B4GAT1 AKR1C1 AK1 HAUS6 PCSK5 POLR2D NXT2 MARCHF9 IL20RB TRAF3IP2 EPM2A MRM3 TACC3 NSUN5 CALM2 MRGPRF DNM2 HDLBP C1QBP SH3TC2 HIRIP3 SLC25A30 GNB1 ME2 CINP ASPH GDAP2 EXOC5 PRPF31 MMD UBAP2L ITGA5 PDHX WDR47 MSN CUTC ATP6V0E2 LRRC49 NME7 QSOX2 GAL3ST4 PGAM1 PRC1 ABHD4 ATP5PB MRPL38 NPHP4 SLIT2 PGF CLPB RTN4R CHPT1 SPSB1 AGPS OAZ1 EIF2S1 WDR12 IMMT MCM8 EME1 SVBP YES1 NDUFB2 XPO1 VAV2 CKS2 RRAS2 ATP8B3 LAMP1 STEAP2 CRIP1 SLC25A22 TIMM17B NARS1 RPUSD3 PSMC4 PRKG1 LRFN4 AKIRIN2 PSRC1 RAD23A ARHGAP29 PPCS MRPS22 AK2 AKR1B1 STPG1 STAR PDHA1 AFAP1L1 PLEKHJ1 COL16A1 BAG3 SRP14 CEP57L1 ATOX1 HAUS8 ARL13B JMJD7 SHLD2 RGL1 MRPS34 ECI2 DLD ATN1 DR1 KIF2C PAK1 ACAP3 COMMD7 GPC1 TSEN15 GADD45GIP1 ECHDC3 SYT14 FUNDC2 NDUFB7 SLC35D1 CARS1 FMN2 FBXO44 SNRPG SYN1 NDUFS4 PLCD4 ITGB5 UGT1A3 CAD SAMM50 FAM241A ELFN2 CLCA2 GSR CCT4 RBM28 USP28 CENPN CREB3L1 NDUFS7 NDUFAF5 PHB2 SLC39A8 MRPL58 HELZ ACP3 PSMD7 FAM161A FZD2 ASCC1 DKK1 PRKACB SMC2 FAM120A HMGN2 CCDC88A UBQLN1 OXCT1 PLOD1 DYRK4 PAIP2 PAX8 BAHCC1 STRAP PPP1R14B GLI3 NOMO3 ABCC3 LRP11 ATG9A NAAA CEP170 ACOT11 NQO2 FIGN ECT2 SF3A3 HYOU1 SELENOK NF2 MLLT11 PRRX2 COQ9 POLE3 TRA2A WASHC4 MIPEP CCDC171 ABCB7 ABCB8 PSMB5 SUCLA2 UQCC2 UGT1A1 NLRC5 NID2 LRRC40 YIPF1 CGGBP1 LGALS1 NEMP1 VWA8 FCF1 BLVRB NRAS GNA12 MTCL1 CACNA1C PEMT MRGBP SDHA TREX2 NPRL3 SLC35F5 PTGES2 HNRNPH1 DCXR DHRS11 CKAP5 MITF XK ENO1 TNPO1 ZNF74 FBXO21 CDK8 DNMT3B PAXX SELENON HSH2D MRPL11 KALRN KLF6 ANAPC15 SLC47A2 GTSE1 CCT5 IFI44 SLC26A11 CMC2 PRDX3 AGBL5 SMNDC1 MASTL FAM177A1 NCAPD2 NUP37 RFC3 ERCC6L TACO1 ACSL4 LCORL PTPN4 RPL22L1 PSMA2 PBK TUBGCP4 SNRPD2 MCCC2 SZRD1 CRADD RTTN RALGAPA1 PCDH18 NDUFB3 NCAPD3 GNG2 PLCD3 OSGEPL1 NADK2 LPAR3 DZIP1L ITGA6 NEDD4 COQ3 EPN1 PRICKLE2 XKR8 CORO1C ISOC2 HIKESHI HAUS7 GDPD3 DDX39A HDGFL2 INSM2 PTTG1 CNPY2 PCYT2 ABHD10 AKR7A2 MPV17L2 SPATS2 L1CAM MTFR1 HNRNPA2B1 CPS1 TAB3 MAPRE3 RGS14 NDUFA2 PDZD11 BCHE MITD1 RANGAP1 CEP120 RECQL RAB2B BOLA3 RPP40 IPO9 ERAL1 NOTCH3 RAD21 SLC25A12 U2AF2 BUB1B COLGALT1 EXPH5 COX6C USP32 UBL5 CPT1A CDK2AP2 DHX38 SLC25A51 GNPAT MED8 HAUS5 SUB1 FLVCR1 BET1 NR1D2 BEST1 HMGB2 HACD4 HEG1 WNT4 ADISSP STBD1 RLIM MPZL3 CDC20 PXK CSE1L BCL7C SLC33A2 IRF9 PARK7 PLOD3 AP2M1 NEU3 CLIP4 GLG1 MALL ASNSD1 PCLAF ATPAF1 MTCL2 FIBP ABLIM1 ELOVL4 CRELD2 MOV10 NDUFS1 NRDC PEG10 RPL26L1 ACAD11 PALM2AKAP2 SMYD2 SUCLG1 LSM14B DSP PRELID1 ACOT13 DPY30 CENPL TOM1L2 GALNT11 PHLDB2 PHLDA3 ZBED2 AHCY CSRP2 ANP32E DNA2 CEP250 RAB14 LMNA GNG11 SUSD1 ZSWIM9 MRPS27 GLRX5 CAMSAP2 UAP1L1 C8orf33 UTP6 SNX27 RBPJ SNN MRPL47 HSPA4 CDC45 KHDRBS1 MICOS10-NBL1 TPGS2 PIN1 MCM5 MPP1 CPXM2 CDK5RAP1 KLHL4 KIF11 CD320 MFF COPE MTLN ENG C16orf95 HOXA13 GJA1 HMG20A SLC7A5 SH2D5 API5 ANKRD29 EOLA1 RAPGEF1 FBXO16 ARL2BP HNRNPL KIF1B PSMC1 DLGAP4 B9D1 STYXL1 DLGAP5 PCNT EMC10 MTIF2 SEC22C GPR37 NEK6 POLQ FGFRL1 CDK4 SPAG5 ERI1 ABCB6 SNRPB WWC1 FOXF1 IFI6 BZW2 NAV2 COL5A3 CENPE UBASH3B VCPIP1 SPTBN1 PSMB4 ASF1A UQCR10 FTH1 CHEK1 YARS2 DHCR7 ATP5F1E FMNL2 LIMK2 PROCR SLC31A1 URGCP-MRPS24 TNPO3 COL11A1 FAT4 DPYSL3 PITPNM2 PTGES3 PA2G4 RPAP1 CDC25B ELL3 YBX1 CCN1 MICA ITGB1BP1 ABCB9 KLC1 RAB32 MRPL41 EPS15L1 LGR4 PSMD5 ADAM12 DMTN TIPE1 PDGFRB GHITM PI4KA C17orf75 ACVR2B DHX16 TRIB3 ARPIN-AP3S2 SNX24 PANK4 PDGFRA GBP6 VPS4A GJB2 COX11 TAF9 SLC2A1 MDH2 SMC1A KIF3C CAP2 UFSP2 ARMCX1 TRMT2B PFKFB4 RACGAP1 MFN2 BLOC1S6 KRT14 DCAF15 HSP90B1 USF3 EZR PSMC2 PSMD3 SEPSECS RAP2A MRPL40 AURKAIP1 GLS CNTNAP2 NME2 CEP152 CTNS SERPINA3 EMC4 ST3GAL2 CDH23 FSCN1 IDI1 PCCB ZBTB8A FKBP9 BUB1 KCNJ15 RBM15 ADCY1 TXNRD2 EIF2B2 MAP7D1 CDC123 PUM3 SLC16A1 GNAI3 NUP93 ACAA2 ZHX3 SFRP1 ANKRD33B NDUFS5 SLC20A1 CISH DUSP9 OSBPL11 TMLHE RO60 CDCA8 CLTB ANXA6 DNPH1 AP3M1 MTCH2 APTX PPT2 ATP5IF1 ARHGAP25 SPTLC3 MRPS7 LSM11 PLCB3 SAC3D1 NDUFA11 PRDX1 TACC2 CEP97 GFM2 STX3 RASSF8 ELOC TULP3 DST PCMT1 SACK1D DCTN1 ATP5MC1 BUD23 PSMG1 COX10 NCAPG ELP5 PTP4A1 TXNDC5 NDUFB4 GNA15 ACO2 PGD CABIN1 SNRPB2 SYT1 CHRNB1 ASPM BAG2 HSDL2 OLFML2A EML5 TMED5 AARSD1 LAMC2 DAG1 PTGR2 COPG1 NCF2 NUP43 ELAVL2 NFS1 ADAM23 EXOSC3 TFB1M FGD6 CEP85 SARS2 ADK NDUFV3 CHMP5 MAP7D2 MTMR2 MSRB3 ATP6V1B2 FDX2 THOC5 RAP1GAP EIF4H ARF6 COX17 DYNLT3 MRPL3 DIAPH2 LAS1L POLDIP2 ARV1 SLC6A11 UROS PANX1 COL4A6 DDHD1 BLOC1S2 PSMA1 ISOC1 PYM1 GEMIN2 SPC24 LONP1 NQO1 HDGF KLHL11 ILF2 LMO7 CMC1 PTHLH ADGRL2 TCAF1 ELL2 ZC3H6 SNRPF ITGA4 RSRC2 NME1 PRDX2 COX7C MBNL1 MAGOHB MAPK9 TMED8 ADSL DNAJC21 SSRP1 MRPL51 CDK17 NR1H3 SERPINB7 NDUFA9 COMMD8 ARSB REEP2 PTGS1 INO80C AP1S1 SPNS1 DDX49 PEX3 SUPV3L1 CCNA2 AIFM2 GLA ANXA1 PFKP SMTN NDRG4 TBCE STK17B AMMECR1 FEZ2 SUV39H1 AGO3 RIC1 NNMT UQCC5 RBBP7 C9orf40 ELP6 HMGN1 ABHD18 SLC25A39 GINS2 TMEM242 CDKN2C SLC38A4 NDUFAF2 STON2 KRT3 PDIA5 USP5 SMARCD1 RNF144A REXO5 GNB5 INPP4A SMS LOXL1 ITGB3BP KLF8 PIP4K2A BDH1 TOMM34 BST2 KIF18A NDUFAB1 SEMA7A TMEM65 TMEM139 DMKN SEM1 LATS1 PRKACA NAB1 AGTPBP1 PMM1 GTF2A1 NID1 COPG2 IARS2 SOCS2 OTULIN MICOS10 SHKBP1 SP4 MYORG SLIRP RUSC1 TBX5 LRRC59 UBE2M TIMM44 HSP90AB1 FIS1 SNCG SEC14L1 UBA5 BCAT2 AP1B1 SEC24C UBE2Q2 RABGGTB WDR24 MCUB MAP3K21 SNF8 SLC44A1 POLD2 CCNB2 PAICS UQCR11 FGFR1 MYLK GRHPR FAM169A BLTP3A PPIA PEDS1 TMTC3 POLR2H KRT16 PPP5C RTF2 GUF1 GOLGA7B CBX1 FERMT2 SF3B2 NDUFC2 MSMO1 TMEM160 CHN1 GRK5 WDR18 LSM5 HTT IMPDH2 NLN CS TRIM36 DSN1 SKIC8 DCBLD2 ANKRD27 TENM3 STARD3NL CHLSN TSPAN4 SFXN1 DBNDD1 ACD IQCJ-SCHIP1 MYBL1 KRT8 XRCC6 MICB KDM4D FGD1 DEPDC5 LRP1 RNF26 DEPDC1 FAT2 MLST8 OGG1 MAP2K1 CEP55 TIAL1 GNL2 ABCG2 FSD1L SHMT1 IL7 EXT2 PDE4DIP NAV1 PTPN1 CPSF1 ATP5MJ FAM219A ATP5ME CNTRL SLC15A3 PSMA6 DOCK11 NUP155 STN1 WWC2 PLPP1 FST LRPAP1 MRPS10 CDK16 PEX26 NAPA ATP5F1B TMEM68 SRP54 OCIAD2 AKR1C3 TMEM126A HSPA4L SCAMP3 NELFB DMXL2 UQCRFS1 NOG KCTD12 PMPCA LSM4 C19orf12 C19orf25 RWDD1 BCS1L PSMD14 ABCB10 PLK4 SUMO3 DPP4 IPO13 PPP1R3C APOOL OAF AFAP1L2 LDLRAD3 USP18 MORN4 GTF2F2 SNRPA1 STK32C RNH1 FIRRM ODF2 MTMR14 TENT5B ABTB3 ATG4A BABAM1 ATP6V1C2 ERG28 ELP4 PSMC3 MYBL2 POMGNT1 PDE7A DTD1 PSMD11 TLE3 MAP3K3 EXOSC8 ARMC1 DKK3 YEATS4 MED31 ACLY LTBP1 TUBB3 SEL1L3 E2F2 MAGI3 EDC4 KIAA1549L PAK4 ENPP2 MAGED1 MAD2L1 SLC7A11 AP2B1 MAN2B2 RADX PFKM MAPK6 XRCC4 GLO1 PHLPP2 BICC1 IARS1 RUMY4 SNX14 EXOSC7 CHCHD3 DCPS TALDO1 PSAT1 FARSB PRADC1 SMARCA4 TICRR SEC23A MTSS1 PKD1L2 HMGB1 UGDH TMEM91 SNRPD1 LZIC HSPD1 PLK1 S100A13 IL6 KIF15 PNPO CRLS1 GASK1B EIF4A1 ST3GAL4 PDE4B S100A10 GOT1 RHOB TPRG1 UNKL MORF4L2 GSDME S100A16 TTC9C HMGN5 KDM1A VEPH1 FNIP2 E2F7 MRPS15 AKAP12 PAAF1 FAM47E-STBD1 TRIM5 TIMP1 SPRY4 DUT B3GLCT ECHS1 MRPL27 PET100 GET1-SH3BGR MZT1 WASF1 GRAMD4 EMD JPT1 MTR PAFAH1B3 SEC61G DLAT GPX2 YAF2 IFI27 TAMM41 NFE2 SOX2 SPIRE1 PIGB ACSS2 MRPL4 PFN1 C6orf136 POP5 HUWE1 NUDT15 CPA4 NOS1 TFRC SLC6A9 SERPINE2 ADAMTS12 SCARA3 TPI1 CMAS CHID1 ZNF695 SLC44A2 MED24 CCBE1 RNF223 CXCL1 REXO2 DPH6 NIT2 SDHD MTFR2 PARP2 KIAA1549 FYCO1 COL4A1 SWI5 ANAPC11 ADAM9 SPTBN2 IGF2R CDK12 POC5 RPS6KA1 TIMM21 EIF4G1 DBF4B HBS1L CETN3 SLC30A1 CTSZ XPO7 COXFA4 CCNYL1 CALHM2 PAN2 GTF3C6 FREM2 TUBA1B BMI1 ECM2 TRUB2 LUC7L2 PHGDH MVD LMAN1 BLOC1S3 COA1 MBD1 ATP5MC3 WDR91 CCNB1 GCLC CYB5A SLC38A6 USP13 ALMS1 KMT2D CARM1 CDK1 MAPRE2 CPEB2 CCDC167 SNRNP200 NEK2 CENPF MYH10 INO80E DDX39B PDXP BOD1 PPIH UBE2E1 MRPS12 POLE4 MCFD2 VPS33B PLIN2 APLP1 TRAPPC6B APCDD1 ADAM8 PTS S100A2 TRIP13 UBE2D4 SDF4 FGFR4 ARHGEF3 BUD31 UQCRC1 SCN9A SEMA4F LAMB1 MIOS DEPDC1B YOD1 IREB2 HACD3 P3H2 NAA80 MKI67 ACOX3 HSPE1-MOB4 DNASE2 PAMR1 GCAT POLR2C CALR PFKFB2 NOC4L STARD10 ANPEP PPIE RWDD2B PCDH9 ENAH NRG1 DBF4 IL1B PPP1R7 DDAH1 ANXA10 TMCC2 TADA3 SRD5A1 CRIPT UGT1A7 CNOT6 MX1 ORC1 USP35 SNRPA RANBP1 PDIA4 RNPEP MRPS16 MVK GTF2H3 SPOCK1 CAV2 TTC7A MSANTD3 COL6A2 HRH1 SYNGR3 FIGNL1 CDC23 NARS2 CDH2 NDUFC2-KCTD14 BACE2 PRSS23 NUP160 HMGCR SNX15 CYP27B1 JAZF1 COPB2 MFAP5 AKR1C2 NDUFA6 CCNY HAX1 MSL1 ZCCHC24 TMEM230 NUP205 NSDHL HK2 TCF7 TBL3 PITRM1 SEMA4A GCLM FKBP10 VEGFC CCT8 CLCN4 GALNT1 KIFC1 KIAA0040 PKP1 HYCC1 UBE2S TEDC2 MANF COPRS RITA1 PPP1R14C ARMC9 PCBD1 TOP1MT RIDA ETV1 NDUFC1 NUSAP1 TTBK2 EREG SLC25A43 SAAL1 ENTREP3 ULBP1 KLHL29 ATP5PO RAF1 MSANTD3-TMEFF1 GATB CD99L2 MSC TMEM14B PSMB6 CKAP4 BMAL2 NAA38 RDH16 MIX23 MIF EIF4E2 THYN1 RAB38 THY1 COL17A1 TERF2IP ARHGAP21 NFU1 BDKRB2 TIPRL SCAMP1 AP2A1 ELAC2 KCNK5 NDUFA7 S1PR1 UROD FTL MMAB UGT1A5 AURKA RAD54B RIMOC1 EPRS1 GLRX3 ZFP1 ALYREF POP4 PRPS1 HACL1 SMPD1 VDAC3 CCDC34 FAM234B POMP SNRNP27 DDOST PERP NOMO1 EPHX1 SLK CENPM CLTCL1 CIT SLC3A2 KCNV1 HSPBP1 HJURP XAB2 ASB9 CBR1 YIF1B PPID UCHL5 CEP20 MMP3 KIF1C COQ5 AIFM1 ITGAE SOST RAP2C INHBE MTMR10 IDH3B CDK2 TIMCC TRAM2 LANCL1 NUDCD2 BRD8 UGT1A9 IQGAP1 CDH10 MRPL42 BAIAP2 NSMAF CLIC4 MCRS1 UPRT SLC25A5 UQCRQ STMP1 TUBGCP3 ISCU TUFM PTPDC1 ANK1 CAV1 ENOPH1 GPD1L PSME3IP1 ZC3HC1 RGP1 TSPYL1 MBTPS2 CYP4F11 LIPG MICOS13 COL13A1 FOXM1 ELAPOR1 PFDN2 ACOT7 PRXL2C TRERF1 SGTB RNASEH2A NDUFA1 HRAS UBR3 RNF19B CYC1 MAMDC2 CAMK1 NEURL1 UNC13D LYST CNTNAP1 CORO1A CTNNBL1 ISL1 EMC1 HINT3 MROH6 CD276 UAP1 PRMT7 DTYMK LPCAT1 KATNB1 TMEM200A HIGD1A BBS2 ORC2 MISP ALDH3A2 OXSR1 ARSD UGT1A4 ATF2 LRTOMT OPA1 RUMY1 SLC38A2 TXN SGSH KNSTRN STRIP2 POGLUT2 PFDN1 YEATS2 EHF BLOC1S5 ATP6V0A1 RALB ARHGAP19 MRFAP1 CD248 NUP188 RHOBTB3 CLK3 HMGN4 GNPDA2 FKBP3 DNER GMPPA AP2S1 ITGBL1 RIN2 METTL5 UBFD1 MPC1 TFCP2L1 SACS MLF2 SEC13 NME1-NME2 COPS8 RTN4RL1 DSE RAN MTHFD2 DNAJC19 GCDH KLHDC3 MYO19 UGT8 CARS2 MRPL23 FLOT2
Column: 41467_2021_26717_MOESM4_ESM.xlsx-Sheet1-Gene_name
Caption: clusters using gene ontology (GO) analysis were selected (Figs. 5a, S7b, and Supplementary Data **1**)  Supplementary data 1

Paper: PMC8566503 (part 2 of 2)
